Paper: PMC9972022
Gene lists read by software from the paper's tables and supplementary files (Rummagene). Names were converted to human gene symbols, whatever the organism studied; row order is not kept.

Column: CAM4-12-5150-s003.docx-0-Gene
Caption: the DEGs (score = 40), with several pro‐cancer and anti‐cancer genes being involved (Appendix **S1**)  Appendix S1  Click here for additional data file
Genes (13): HOXC9, RB1, PPP1R7, TNRC6A, PAX9, BLM, DLGAP5, L3MBTL1, CDK9, MAP1S, ZNF384, KIF14, MSX1

Column: CAM4-12-5150-s003.docx-1-Gene
Caption: the DEGs (score = 40), with several pro‐cancer and anti‐cancer genes being involved (Appendix **S1**)  Appendix S1  Click here for additional data file
Genes (9): STAB2, ZNF503, SMURF2, SSBP1, ETV6, PAX9, RB1, BLM, NR0B1

Column: CAM4-12-5150-s003.docx-3-Gene
Caption: the DEGs (score = 40), with several pro‐cancer and anti‐cancer genes being involved (Appendix **S1**)  Appendix S1  Click here for additional data file
Genes (5): HPSE, SOCS3, CCN1, IDO2, LBP
